Source: Rummagene, which extracts columns of genes from supplementary tables. Genes are given as human symbols even where the study used another organism, and not in the table's order.

Genes (10): BGLAP, QPCT, S100A10, S100A11, S100A2, S100A4, S100A6, S100A7, S100A8, S100B
Column: 12672_2025_Article_2028.nxml-Table_1-Disease

Paper: PMC11891126
